Source: Rummagene, which extracts columns of genes from supplementary tables. Genes are given as human symbols even where the study used another organism, and not in the table's order.

Genes (6): C6orf47, GPANK1, BAG6, PRB3, CLIC1, MSH5
Column: 12917_2024_4387_MOESM1_ESM.docx-2-Group

Paper: PMC11724587
